Paper: PMC11256209
Gene lists read by software from the paper's tables and supplementary files (Rummagene). Names were converted to human gene symbols, whatever the organism studied; row order is not kept.

Column: fnagi-16-1433094.nxml-Table_1-Term
Genes (10): CREB1 FOXA2 GATA1 GATA2 IRF1 IRF3 PPARGC1A SETDB1 SOX2 TAL1
